Gene lists read by software from the paper's tables and supplementary files (Rummagene). Names were converted to human gene symbols, whatever the organism studied; row order is not kept.

Genes (2168): AAMDC, AATF, ABCA1, ABCB6, ABCC10, ABCC3, ABCD3, ABCD4, ABCE1, ABCG8, ABHD16A, ABHD17B, ABI2, ABL2, ACAA1, ACAA2, ACAD10, ACADM, ACAP3, ACBD4, ACLY, ACOX2, ACP6, ACSM1, ACTN4, ACTR3C, ACYP2, ADAM10, ADAM17, ADAR, ADARB1, ADAT1, ADAT2, ADD1, ADIPOR2, ADK, ADNP2, ADSL, ADSS1, ADSS2, AEBP2, AEN, AFDN, AFF4, AFMID, AGAP3, AGBL3, AGFG1, AGFG2, AGO1, AGPAT3, AGPS, AGRN, AGTRAP, AHCTF1, AHR, AIFM2, AIMP2, AJUBA, AK3, AK4, AK6, AKAP1, AKAP11, AKAP8, AKAP9, AKIRIN1, AKT1, AKT1S1, AKT2, ALDH3A2, ALG5, ALKBH6, AMBRA1, AMDHD2, AMN, AMPD2, AMZ2, ANAPC5, ANAPC7, ANGPTL8, ANKMY1, ANKRD11, ANKRD16, ANKRD17, ANKRD24, ANKRD26, ANKRD28, ANKRD46, ANKS1A, ANKS3, ANO9, ANP32A, ANPEP, ANTKMT, ANTXR1, ANXA4, AOPEP, AP1G2, AP3D1, AP4S1, AP5Z1, APEX1, API5, APOC3, APOL2, ARAP1, ARF1, ARF3, ARFIP2, ARFRP1, ARGLU1, ARHGAP11B, ARHGAP12, ARHGAP29, ARHGEF10L, ARHGEF25, ARHGEF28, ARHGEF7, ARID1A, ARID3A, ARID4A, ARID5B, ARIH1, ARL14EP, ARL16, ARL3, ARL4D, ARL8B, ARMCX3, ARMH3, ARNT, ARPP19, ARRB1, ARRDC1, ARV1, ASAP1, ASAP2, ASB1, ASCC1, ASGR1, ASH1L, ASH2L, ASL, ASMTL, ASPH, ASPSCR1, ASRGL1, ASXL1, ATAD1, ATAD2, ATAT1, ATF6B, ATF7IP2, ATG16L2, ATG2A, ATG4B, ATG5, ATL2, ATN1, ATOSA, ATP11A, ATP5ME, ATP5PB, ATP6V0A1, ATP6V0C, ATP6V1C1, ATP9B, ATR, ATRAID, ATXN1, ATXN1L, ATXN3, ATXN7L1, AURKA, AURKB, AZIN2, B3GALNT2, B3GNT2, B4GALNT4, B4GALT5, BACE1, BAG4, BAIAP2, BAIAP2L1, BAX, BAZ2B, BBX, BCAR1, BCL2L1, BCL2L2, BCL2L2-PABPN1, BCS1L, BDH1, BECN1, BET1L, BFAR, BICD1, BICRAL, BIRC2, BKGD, BLACAT1, BLCAP, BLOC1S5, BMP4, BMPR1A, BPIFB2, BPTF, BRCA1, BRD2, BRD4, BRIP1, BRMS1L, BRPF3, BST2, BTBD3, BTRC, BUB1, BUB3, C11orf98, C14orf119, C16orf95, C18orf21, C19orf25, C1GALT1, C1RL, C1orf35, C1orf50, C1orf52, C2orf15, C5orf24, C6orf120, CAB39, CABLES2, CACNA2D4, CACNB4, CADM1, CALCOCO1, CALM2, CAP2, CAPN15, CAPN7, CAPRIN2, CAPZB, CASD1, CASKIN2, CASP8, CASP8AP2, CATSPERD, CBFA2T2, CBLB, CBX4, CBY1, CC2D1B, CCAR1, CCDC117, CCDC138, CCDC14, CCDC25, CCDC47, CCDC71, CCDC88A, CCDC91, CCDC93, CCL20, CCNB1IP1, CCND1, CCNG2, CCNK, CCNL1, CCNL2, CCNT2, CCNY, CCNYL1, CCSER2, CCT6A, CDC16, CDC25A, CDC40, CDC42BPA, CDC42SE2, CDCA2, CDHR2, CDIN1, CDK19, CDK5RAP1, CDK5RAP2, CDK5RAP3, CDK8, CDKL5, CDKN1A, CDKN2AIP, CDYL, CEBPA, CEBPB, CELF1, CEMIP2, CEMP1, CENATAC, CENPE, CENPI, CENPM, CENPO, CENPU, CENPX, CEP152, CEP170B, CEP192, CEP350, CEP43, CEP57, CEP68, CEPT1, CERS2, CES2, CGGBP1, CHAF1A, CHD1L, CHD4, CHD8, CHD9, CHEK1, CHEK2, CHIC2, CHKA, CHLSN, CHMP3, CHMP7, CHST15, CIAO3, CIC, CIRBP, CISD3, CITED2, CIZ1, CKLF, CLASRP, CLCN2, CLDN12, CLEC16A, CLHC1, CLINT1, CLK1, CLK2, CLK3, CLK4, CLPX, CLUH, CLYBL, CMIP, CMSS1, CMTR2, CNBP, CNKSR3, CNNM4, CNOT1, CNOT3, CNOT8, CNOT9, CNTROB, COA1, COA5, COCH, COG6, COG7, COL18A1, COL27A1, COL9A3, COMMD10, COMMD4, COMMD5, COPB1, COPS7B, COPS8, COQ5, COQ6, CORO7-PAM16, COX11, COX18, COX19, CP, CPEB4, CPNE1, CPQ, CPSF2, CREB1, CREBZF, CRIPT, CRK, CRLF3, CRLS1, CROCC2, CRTC1, CRTC2, CSAD, CSDE1, CSE1L, CSK, CSNK1D, CSNK1E, CSNK1G2, CSNK2A1, CSRNP2, CSTF1, CSTF3, CTBP1, CTDSP1, CTDSPL2, CTIF, CTNNA1, CTNNB1, CTNND1, CTTN, CUL1, CUL3, CWC27, CWF19L1, CXADR, CXXC1, CYBA, CYCS, CYP4F12, CYP4F3, CYREN, CYTH1, CYTH2, CZIB, D2HGDH, DAAM1, DAPK1, DAZAP1, DBF4B, DBNL, DBR1, DBT, DCAF1, DCAF10, DCAF16, DCAF5, DCAKD, DCDC1, DCP1B, DCTD, DCTN5, DCUN1D1, DCUN1D3, DDI2, DDX1, DDX17, DDX19B, DDX46, DDX5, DDX55, DDX6, DECR2, DEK, DENND2B, DENND4A, DENND4B, DEPDC1B, DEPDC5, DEXI, DFFA, DGCR2, DGCR8, DHDDS, DHODH, DHRS13, DHRS3, DHRS4, DHRS7B, DHX16, DHX35, DHX36, DHX8, DIAPH2, DICER1, DIDO1, DIS3L2, DLAT, DLC1, DLGAP4, DMAP1, DMTF1, DNAAF9, DNAJA3, DNAJB1, DNAJB2, DNAJC10, DNAJC16, DNAJC17, DNAJC22, DNM1L, DOCK1, DOCK5, DOLK, DOP1A, DORIP1, DOT1L, DPCD, DPH1, DPH3, DPH5, DPM1, DPY19L4, DRC8, DRG2, DSN1, DTD2, DTNBP1, DUSP12, DUSP6, DUT, DVL3, DXO, DYNC1LI2, DYNC2I2, DYNLT2, DYRK1A, DZANK1, DZIP1, E2F1, E2F3, E4F1, ECE1, ECHDC2, EDEM1, EDEM3, EED, EEF1A1, EEF1AKMT2, EEF1B2, EEF1D, EEF1E1, EFNA1, EHBP1, EIF2AK1, EIF2B5, EIF3B, EIF4A1, EIF4E2, EIF4ENIF1, EIF4G3, EIF6, EIPR1, ELL, ELL2, ELMOD3, ELOVL2, ELOVL6, ELP4, EME2, EMILIN2, ENOSF1, ENY2, EP300, EPB41L2, EPB41L5, EPC2, EPHA2, EPS8, EPS8L3, ERBB2, ERCC2, ERF, ERI1, ERI2, ERI3, ERLEC1, ERO1A, ERP44, ERRFI1, ERV3-1, ESPL1, ESRP2, ESRRA, ETF1, EVI5, EWSR1, EXO1, EXOC6, EXOC7, EXOSC2, EXOSC4, EXOSC9, EXT1, EXTL2, EZH2, F7, FAF2, FAHD1, FAHD2A, FAM107B, FAM120C, FAM133B, FAM168B, FAM169A, FAM20A, FAM20C, FAM219B, FAM3A, FAM3C, FAM86B2, FAM91A1, FAN1, FANCA, FANCL, FARP2, FARS2, FASTK, FASTKD1, FASTKD4, FBRS, FBXL20, FBXL4, FBXL5, FBXO31, FBXO44, FBXW4, FCGRT, FEM1C, FGFR1OP2, FGFR3, FGFR4, FHIP2B, FHOD1, FILIP1L, FKBP2, FKBP5, FKBPL, FMNL2, FMO5, FMR1, FNBP1, FNBP1L, FNDC3B, FNIP1, FOSL1, FOSL2, FOXA3, FOXJ3, FOXM1, FOXN2, FOXN3, FOXP1, FOXP4, FOXRED1, FRS2, FRYL, FSD1L, FTCD, FUBP1, FUBP3, FUS, FYRD1, FZD6, G2E3, GABPB1, GABRE, GADD45A, GALE, GALNT10, GATA2, GATAD1, GATAD2B, GATC, GATD1, GCDH, GDF5, GDI1, GDI2, GEN1, GET3, GET4, GGA2, GGA3, GGCX, GGNBP2, GGT7, GID8, GIGYF2, GIPC2, GK5, GMDS, GMEB2, GMNN, GMPPA, GNB1, GNG7, GNPNAT1, GOLGA8B, GOLGB1, GOLPH3L, GOPC, GORASP1, GOSR2, GPAT4, GPATCH8, GPBP1L1, GPC3, GPRC5C, GPS2, GRAMD1A, GRB7, GRINA, GRSF1, GSDMD, GSE1, GSK3B, GTF2F2, GTF2IRD2B, GTF3C2, GTPBP10, GTPBP6, GUK1, GUSB, H2AZ2, H6PD, HABP4, HAPSTR1, HAUS4, HAUS5, HAUS6, HDAC3, HDAC4, HDAC8, HDGF, HDHD2, HDHD3, HEATR3, HELLS, HELZ, HERC4, HES4, HEXIM1, HEXIM2, HIBCH, HIF1AN, HINT2, HIRA, HIVEP2, HJURP, HLF, HMG20B, HMGB1, HMGB2, HMGCS1, HNF1A, HNF4A, HNRNPAB, HNRNPC, HNRNPH1, HNRNPH3, HNRNPK, HNRNPR, HOMEZ, HOOK1, HOOK2, HP1BP3, HPS1, HPS4, HS3ST3B1, HSD17B12, HSD17B4, HSD17B7, HSD3B7, HSDL2, HSPA14, HSPG2, HUWE1, HYCC1, IBTK, ICE1, IDH3G, IDI1, IFT20, IFT74, IFT80, IFT81, IFT88, IGF2, IGF2BP2, IGF2BP3, IKBIP, IKBKG, ILF3, ILK, ILRUN, IMMP2L, INCENP, INHA, INO80E, INPP4A, INPPL1, INSIG2, INTS1, INTS2, INTS8, IP6K1, IP6K2, IPO13, IPO4, IPO8, IQGAP2, IQSEC1, IRAK1, IRF3, ISCA1, ITCH, ITFG2, ITGA2, ITPA, ITPKA, ITPR2, IWS1, JMJD1C, JMJD6, JPH4, JPT2, JRKL, JTB, JUNB, KANK1, KANSL3, KAT2A, KATNB1, KATNBL1, KAZALD1, KAZN, KBTBD2, KBTBD3, KCTD13, KDM2A, KDM3B, KDM4B, KDSR, KHDC4, KHK, KIAA0232, KIAA0319L, KIAA1586, KIF13B, KIF16B, KIF18A, KIF18B, KIF21A, KIF3B, KIZ, KLC4, KLF3, KLF6, KLHDC10, KLHL11, KLHL17, KLHL21, KLHL23, KLHL24, KLHL8, KLHL9, KMT2C, KMT2E, KMT5B, KNOP1, KPNA4, KPNA6, KPTN, KRCC1, KYNU, L3HYPDH, L3MBTL1, L3MBTL4, LAMA5, LAMB1, LAMTOR1, LARP4B, LARS1, LCLAT1, LCORL, LDAH, LDB1, LEMD2, LETMD1, LGR4, LGR5, LIME1, LIMK2, LIMS1, LIN54, LIN7C, LINS1, LMAN2L, LMBR1, LMTK1, LPIN2, LPP, LRCH3, LRIG1, LRMDA, LRPPRC, LRRC1, LRRC27, LRRC42, LRRC75B, LRRC8A, LRRC8D, LRSAM1, LSM14A, LSM8, LTAP1, LTBP3, LTO1, LUC7L, LUC7L3, LYRM1, LYRM4, LYSMD4, LZIC, LZTR1, LZTS2, MACF1, MACROD1, MACROH2A1, MAD1L1, MAD2L1, MAD2L1BP, MAFF, MAFK, MAGI1, MAGI2, MALT1, MAML2, MAN1B1, MAN2C1, MANF, MAP2K4, MAP2K5, MAP2K7, MAP3K11, MAP3K13, MAP3K3, MAP4K4, MAP4K5, MAPK12, MAPK14, MAPK1IP1L, MAPK3, MAPK6, MAPKAP1, MARCHF3, MARCHF6, MARCHF7, MARK2, MARK3, MAST2, MATCAP1, MATR3, MBD2, MBD3, MBIP, MBNL1, MBNL2, MBNL3, MCCC1, MCM4, MCM7, MCM8, MCPH1, MCU, MDM2, MDP1, MECP2, MECR, MED1, MED16, MED25, MED4, MEGF6, MEGF8, MELTF, MEMO1, METTL13, METTL17, METTL3, METTL8, MFSD11, MFSD8, MGME1, MGMT, MIA2, MIB2, MICALL2, MICU2, MIS12, MIS18BP1, MITD1, MIX23, MKI67, MKNK1, MKNK2, MLEC, MLH1, MLLT1, MLXIPL, MMS19, MMS22L, MNMIP1, MOB1A, MOB4, MOGS, MORF4L1, MORN1, MORN5, MOSMO, MOSPD3, MPC2, MPHOSPH10, MPHOSPH9, MPST, MRI1, MRPL1, MRPL15, MRPL30, MRPL50, MRPS11, MRPS15, MRPS18B, MRPS21, MRPS25, MRS2, MRTFA, MRTFB, MSANTD4, MSH2, MSH5, MSH6, MSI2, MSMO1, MTA2, MTA3, MTCL2, MTERF4, MTF1, MTFMT, MTG1, MTG2, MTHFR, MTIF2, MTMR14, MTMR3, MTMR4, MTOR, MTRF1, MTRR, MTSS1, MTX1, MTX2, MUL1, MVD, MVK, MXD4, MYBBP1A, MYEF2, MYH10, MYLIP, MYSM1, N4BP1, NAA35, NAA40, NAB1, NACC2, NADK, NAP1L1, NAP1L4, NAPG, NARF, NAT9, NAV2, NBEAL1, NBEAL2, NBPF1, NCBP2, NCBP3, NCDN, NCKAP1, NCOA2, NCOA5, NCR3LG1, NDC80, NDRG2, NDST2, NDUFA10, NDUFAF6, NDUFB11, NDUFB9, NDUFC1, NDUFS1, NDUFV2, NDUFV3, NECAB3, NEDD4, NEDD4L, NEDD8, NEK1, NEK7, NEK9, NELFB, NEMF, NEMP1, NEU1, NEU4, NEURL4, NFAT5, NFATC2IP, NFATC3, NFE2L2, NFIA, NFKBIZ, NFRKB, NFX1, NFXL1, NFYC, NGDN, NGEF, NHSL1, NIBAN2, NIN, NIP7, NIPA1, NKD1, NKTR, NMBR, NMNAT1, NMT1, NMT2, NOC2L, NOL10, NOL4L, NOP56, NOP58, NOTUM, NPAS2, NPM1, NR0B2, NR6A1, NRBP2, NRDC, NREP, NRF1, NRIP1, NSMCE1, NSMCE2, NSUN5, NT5C, NT5C2, NT5C3B, NT5DC2, NTHL1, NUBPL, NUCKS1, NUDT13, NUF2, NUFIP2, NUMA1, NUMB, NUP153, NUP50, NUP58, NUP85, NUP88, NXF1, NXT1, OAF, OARD1, OAZ1, ODR4, OGDH, OGFOD2, OGFOD3, OGT, OPA1, ORC2, ORC3, ORC4, ORC5, ORC6, ORMDL1, ORMDL2, OSBPL2, OSBPL3, OSBPL7, OSBPL9, OTUB1, OXA1L, OXLD1, OXSR1, P2RX4, P3H3, PAAF1, PABPN1, PACRGL, PACSIN2, PAICS, PALB2, PALS1, PAM16, PANK1, PANK2, PARD3, PARD6A, PARL, PARN, PARP4, PAXIP1, PCCA, PCED1A, PCF11, PCGF3, PCID2, PCMTD1, PCNA, PCYT2, PDAP1, PDCD10, PDCD2, PDE4D, PDE8A, PDIA4, PDIA5, PDPK1, PDS5B, PDSS2, PDXDC1, PEDS1, PEG10, PELO, PEMT, PEX13, PEX14, PEX3, PEX6, PFKL, PGAP6, PGP, PGS1, PHACTR4, PHAF1, PHC3, PHF10, PHF23, PHF7, PHKG2, PHLDA1, PHLDB2, PHLPP2, PHOSPHO2, PHPT1, PHYKPL, PICALM, PIF1, PIGZ, PIK3C2A, PIK3CB, PIM1, PJVK, PKDCC, PKMYT1, PKN2, PKNOX1, PKP4, PLAG1, PLCB1, PLCG1, PLCXD1, PLEC, PLEKHA1, PLPP3, PLSCR1, PLXNA3, PLXNB1, PMS1, PNKP, PNN, PNPLA2, PNPLA3, PNPO, PNPT1, PNRC2, POFUT3, POGLUT1, POLB, POLD3, POLDIP2, POLDIP3, POLH, POLI, POLQ, POLR2H, POLR2L, POLR2M, POLR3C, POLR3E, POM121, PPA2, PPARA, PPARD, PPFIBP1, PPHLN1, PPIA, PPID, PPIG, PPM1B, PPP1CB, PPP1CC, PPP1R10, PPP1R12B, PPP1R12C, PPP1R21, PPP1R35, PPP1R37, PPP1R3E, PPP2CB, PPP2R2A, PPP2R5D, PPP2R5E, PPP3CA, PPP3R1, PPP4R2, PPP4R3B, PPP6R1, PPP6R2, PPP6R3, PPRC1, PRC1, PRDM4, PREB, PRELID1, PRELID2, PRELID3A, PREPL, PRIM2, PRIMPOL, PRKACB, PRKCA, PRMT1, PRMT3, PRMT5, PRMT7, PROC, PRODH2, PRP4K, PRPF38B, PRPF39, PRR14L, PRR5, PRUNE1, PRXL2A, PSEN1, PSMA1, PSMC3IP, PSMC5, PSMD5, PSMG2, PSMG4, PSRC1, PTDSS1, PTGES3L-AARSD1, PTP4A1, PTP4A3, PTPDC1, PTPN1, PTPN12, PTPN23, PTPRH, PUM1, PUM2, PURG, PUS1, PUS10, PUS7, PUSL1, PVR, PWWP2A, PXMP2, PYCR1, PYCR2, QKI, QSOX2, QTGAL, QTMAN, QTRT1, RAB10, RAB11FIP3, RAB14, RAB17, RAB22A, RAB2A, RAB2B, RAB30, RAB40C, RAB43, RAB5B, RAB5IF, RABEP1, RABGAP1, RABGEF1, RABGGTA, RABGGTB, RACGAP1, RAD17, RAD9A, RAE1, RAI14, RALBP1, RALGAPB, RALGPS2, RALY, RANBP1, RANBP3, RANGAP1, RAP1GAP2, RAPGEF1, RAPGEF5, RARRES2, RASSF4, RBBP6, RBBP7, RBL1, RBM12B, RBM14, RBM14-RBM4, RBM15B, RBM25, RBM27, RBM33, RBM39, RBM5, RBM6, RBMXL1, RC3H2, RCCD1, RCOR1, RDH11, RECQL4, RECQL5, REEP5, RELCH, RERE, RETREG3, REV1, RFC2, RFC3, RFNG, RGL1, RGS3, RHBDF2, RHBG, RHOT2, RIC1, RIC8B, RICTOR, RIDA, RIF1, RINT1, RIOK1, RLF, RMDN3, RMND1, RMND5B, RMP64, RNASET2, RNF10, RNF11, RNF121, RNF126, RNF146, RNF169, RNF170, RNF19A, RNF216, RNF220, RNF31, RNF4, RNF43, RNGTT, ROBO1, ROCK2, RORA, RP9, RPA1, RPE, RPL10A, RPL11, RPL13, RPL13A, RPL17, RPL22, RPL22L1, RPL28, RPL35A, RPL37A, RPL4, RPL6, RPL9, RPRD1A, RPRD2, RPS14, RPS18, RPS21, RPS6KA1, RPS6KA3, RPSA, RPUSD3, RRAGB, RRBP1, RRP1, RRP1B, RSL1D1, RSPRY1, RSRC2, RSRP1, RTF1, RTKN, RUFY1, RUNX1, RUSF1, RXRA, S100PBP, SACM1L, SAFB, SAMD10, SAMD4B, SAMD8, SANBR, SAP130, SAP30L, SARDH, SARS2, SART3, SASH1, SAT1, SBF1, SBNO2, SCAF11, SCAF4, SCAF8, SCAI, SCFD1, SCLY, SCML1, SCN9A, SCRN1, SCRN2, SCYL3, SDC1, SDCCAG8, SDF2, SDHAF1, SDHC, SEC14L1, SEC22C, SECTM1, SELENOF, SEMA4B, SENP3, SENP5, SENP6, SENP7, SEPSECS, SEPTIN2, SEPTIN9, SERGEF, SESTD1, SETD5, SETX, SF1, SF3B1, SF3B3, SFI1, SFMBT1, SFSWAP, SFT2D1, SFXN5, SGK2, SGMS1, SH2B1, SH3BP2, SH3BP4, SH3GLB2, SH3PXD2A, SH3RF1, SHC1, SHLD2, SHMT1, SHOC2, SHROOM1, SIAH1, SIKE1, SIPA1L1, SIRAL1, SIRT5, SIX5, SKI, SKIC2, SKIC3, SKP2, SLC11A2, SLC12A4, SLC13A3, SLC16A3, SLC17A9, SLC18B1, SLC19A1, SLC20A2, SLC22A3, SLC23A2, SLC25A17, SLC25A19, SLC25A29, SLC25A30, SLC25A32, SLC25A33, SLC25A39, SLC25A4, SLC26A1, SLC26A11, SLC27A1, SLC27A5, SLC2A9, SLC35A1, SLC35A3, SLC35B1, SLC35D1, SLC35D2, SLC35D4, SLC35H1, SLC36A4, SLC37A3, SLC37A4, SLC38A12, SLC39A1, SLC39A10, SLC39A11, SLC47A1, SLC4A7, SLC52A2, SLC7A6, SLC9A1, SLC9A8, SLC9B2, SLC9D1, SLCO4A1, SLF1, SLF2, SLIRP, SLK, SLX4IP, SMAP2, SMARCB1, SMARCC1, SMC3, SMC5, SMIM12, SMUG1, SNF8, SNRK, SNRNP27, SNRNP40, SNRNP48, SNTB1, SNU13, SNX10, SNX22, SNX27, SNX4, SNX6, SOCS1, SOCS5, SORBS1, SORBS2, SOWAHC, SOX12, SOX5, SPAG16, SPAG9, SPATS2L, SPC24, SPC25, SPEN, SPG21, SPG7, SPHK1, SPIN1, SPINDOC, SPIRE2, SPOPL, SPPL2B, SPRED2, SPRY1, SPRYD4, SQSTM1, SRCAP, SRD5A1, SREBF1, SREK1, SRPK1, SRPK2, SRR, SRRM1, SRRT, SRSF1, SRSF10, SRSF11, SRSF4, SRSF5, SRSF6, SRSF7, SS18, SS18L1, SSBP1, SSC4D, SSH3, SSUH2, SSX2IP, ST3GAL1, ST3GAL4, STAG1, STAM2, STAMBP, STARD13, STARD9, STAT2, STAT5B, STAT6, STAU2, STC2, STIL, STK11IP, STK16, STK25, STK38L, STK39, STK4, STK40, STRADB, STRIP1, STX16, STX17, STX18, STX4, STX5, STX6, STXBP3, STXBP6, STYX, SUDS3, SUGP1, SUGP2, SULT1A1, SULT1A2, SUPT16H, SUPT20H, SUSD1, SWAP70, SYAP1, SYN3, SYNCRIP, SYNJ2, SYVN1, SZT2, TAB2, TAB3, TACC2, TAF1B, TAF4, TAF6, TAFA5, TANC1, TANGO2, TANK, TAOK1, TAOK2, TAOK3, TAPT1, TARDBP, TASOR, TASOR2, TASP1, TAX1BP1, TAX1BP3, TBC1D17, TBC1D20, TBC1D22B, TBC1D8B, TBCEL, TBCK, TBK1, TBL1XR1, TBL2, TBX2, TCAF1, TCEA2, TCERG1, TCIRG1, TCOF1, TDG, TDP1, TDP2, TDRD3, TECR, TENT2, TEPSIN, TFCP2, TFDP2, TFE3, TGFBR1, TGFBR3, TGIF1, THAP2, THAP5, THAP6, THAP9, THOC1, THOC2, THOP1, THPO, THRAP3, THUMPD3, TIA1, TIGD4, TIGD5, TJAP1, TJP1, TK1, TLCD5, TM7SF3, TM9SF4, TMA16, TMC6, TMCO6, TMEM120B, TMEM126B, TMEM128, TMEM132A, TMEM135, TMEM147, TMEM150A, TMEM161B, TMEM165, TMEM169, TMEM175, TMEM177, TMEM181, TMEM184A, TMEM184C, TMEM205, TMEM214, TMEM219, TMEM230, TMEM237, TMEM245, TMEM37, TMEM38B, TMEM41B, TMEM45B, TMEM94, TMF1, TMUB1, TMUB2, TMX3, TNFAIP3, TNFRSF19, TNPO1, TNRC18, TNRC6B, TOB2, TOPORS, TOR1AIP1, TOR1AIP2, TOX3, TP53I3, TPCN2, TRA2A, TRA2B, TRAK1, TRAPPC14, TRAPPC2L, TRIM13, TRIM16, TRIM24, TRIM39, TRIM41, TRIM65, TRIP10, TRIP11, TRIP12, TRIQK, TRIT1, TRMO, TRMT11, TRMT6, TRNAU1AP, TRNP1, TRPM4, TRPM7, TRRAP, TSG101, TSGA10, TSPAN10, TSPAN14, TSPAN31, TSPAN4, TSPAN9, TSR1, TTC21B, TTC28, TTC3, TTC39B, TTLL5, TTYH3, TUBG2, TUFM, TXLNA, TXNDC11, TXNL4A, TYK2, TYW3, U2SURP, UBA1, UBA6, UBALD1, UBAP2, UBC, UBE2D2, UBE2D4, UBE2E1, UBE2G2, UBE2H, UBE2K, UBE2Q1, UBE2W, UBOX5, UBP1, UBQLN1, UBR1, UBR3, UBTD2, UBXN4, UCK1, UCKL1, UFC1, UGDH, UGP2, UHRF1, UHRF2, ULK1, UMAD1, UMPS, UNC13D, UNC50, UNC93B1, UNKL, UPF1, UPF2, UPF3B, UQCC1, UQCRB, UQCRC2, URI1, URM1, UROS, USF1, USF3, USO1, USP10, USP16, USP3, USP32, USP34, USP39, USP53, USP8, USPL1, UTP3, UTP4, UVSSA, UXS1, UXT, VAC14, VAMP1, VAPA, VAPB, VARS2, VASN, VAV2, VCPIP1, VEGFA, VEZF1, VEZT, VKORC1L1, VMP1, VPS13A, VPS13B, VPS26A, VPS36, VPS39, VPS45, VPS52, VTI1A, VTI1B, WAPL, WASHC3, WASHC4, WBP4, WDFY2, WDHD1, WDR26, WDR33, WDR46, WDR59, WDR6, WDR62, WDR73, WDR75, WIPF2, WNK1, WRAP73, WSB1, WTAP, WWP1, WWTR1, XKR9, XPO1, XPO6, XRCC1, XRCC2, XRN2, XXYLT1, XYLB, YAP1, YARS2, YEATS4, YES1, YIPF6, YJU2B, YME1L1, YTHDC1, YTHDF3, YWHAH, YWHAQ, YY1AP1, ZBED8, ZBTB1, ZBTB10, ZBTB20, ZBTB35, ZBTB4, ZBTB7A, ZC3H14, ZC3H15, ZC3H7A, ZC3H8, ZC3HC1, ZCCHC8, ZCRB1, ZCWPW1, ZDHHC6, ZDHHC7, ZFAND2B, ZFAND5, ZFHX3, ZFP30, ZFP36L1, ZFP90, ZFPM1, ZFX, ZFYVE16, ZGPAT, ZIM2, ZKSCAN2, ZKSCAN7, ZKSCAN8, ZMYM1, ZMYM2, ZNF101, ZNF106, ZNF12, ZNF121, ZNF133, ZNF134, ZNF142, ZNF143, ZNF169, ZNF181, ZNF202, ZNF24, ZNF248, ZNF251, ZNF253, ZNF26, ZNF267, ZNF277, ZNF292, ZNF3, ZNF331, ZNF334, ZNF335, ZNF337, ZNF367, ZNF37A, ZNF382, ZNF384, ZNF398, ZNF431, ZNF44, ZNF451, ZNF490, ZNF507, ZNF512, ZNF512B, ZNF513, ZNF518A, ZNF519, ZNF529, ZNF543, ZNF544, ZNF550, ZNF551, ZNF552, ZNF556, ZNF561, ZNF562, ZNF564, ZNF565, ZNF584, ZNF592, ZNF597, ZNF606, ZNF623, ZNF627, ZNF629, ZNF638, ZNF644, ZNF655, ZNF672, ZNF680, ZNF689, ZNF69, ZNF692, ZNF7, ZNF700, ZNF710, ZNF714, ZNF776, ZNF780B, ZNF782, ZNF786, ZNF789, ZNF860, ZNF875, ZNF91, ZNG1E, ZNRF3, ZPR1, ZRANB3, ZSCAN12, ZSCAN29, ZSWIM7, ZZZ3
Column: 12885_2025_13874_MOESM3_ESM.xls-Target_gene_lists-Unnamed_1

Genes (1173): A1BG, A2M, AARS1, ABCA13, ABCB6, ABHD12, ACAA1, ACAT2, ACLY, ACSL3, ACSL5, ACSS3, ACTB, ACTG1, ACTN1, ACTN4, ACY1, ACYP2, ADAM10, ADAM9, ADGRF3, ADGRG6, ADH5, ADI1, ADRM1, AFP, AGFG2, AGMAT, AGRN, AGT, AHCY, AHSG, AJUBA, AK2, AKIRIN1, AKR1B1, AKR1C1, ALB, ALDH16A1, ALDH18A1, ALDH1B1, ALDH3A2, ALDH4A1, ALDH5A1, ALDOA, ALG1, ALYREF, AMBP, AMDHD2, ANAPC11, ANG, ANGPTL8, ANPEP, ANXA4, ANXA5, ANXA6, AP4S1, APAF1, APEH, APLP2, APMAP, APOA1, APOA2, APOA5, APOB, APOC1, APOC3, APOE, APOH, APOL1, APOM, APP, APRT, ARF6, ARHGDIA, ARL6IP1, ARLN, ARPC3, ARSB, ARSL, ASGR1, ASGR2, ASIC4, ATP13A1, ATP1A1, ATP1B1, ATP1B3, ATP2A2, ATP5F1A, ATP5F1B, ATP5F1D, ATP5F1E, ATP5MC1, ATP5MC2, ATP5MC3, ATP5MF, ATP6AP1, ATP6AP2, ATP6V0C, ATP6V1C2, ATRAID, ATRN, AURKAIP1, AZGP1, B2M, B3GALT6, B4GALT1, B4GAT1, B9D2, BAG6, BAMBI, BCAM, BCAP31, BPIFB2, BPNT2, BSG, BZW1, C14orf119, C19orf33, C1QBP, C1orf50, C2, C3, C4A, C4B_2, C5, C6orf47, CABLES2, CADM1, CALM1, CALR, CALU, CAMK2N1, CANX, CAPN1, CAPN12, CAPRIN1, CAPZB, CARHSP1, CCDC18, CCL20, CCN2, CCND1, CCNY, CCT5, CCT7, CD151, CD164, CD276, CD320, CD46, CD59, CD63, CD7, CD74, CD99, CDC25B, CDC37, CDC42EP4, CDC50A, CDH2, CDK12, CDK4, CDK6, CDT1, CEACAM1, CEMIP2, CENPV, CERS4, CES1, CES2, CFB, CFI, CFL1, CHCHD10, CHCHD2, CHD4, CHKA, CHPF, CHPT1, CHRM4, CHST13, CIAO1, CIB1, CIDEB, CIMIP2A, CKAP4, CKB, CLDN1, CLDN4, CLHC1, CLIC1, CLK2, CLPTM1, CLSTN1, CLSTN3, CLTA, CLTC, CNBP, CNNM3, CNOT11, CNP, CNPY2, CNTD1, COASY, COL18A1, COL2A1, COL9A3, COLGALT1, COMMD1, COMMD4, COMT, COPA, COPE, COPS9, CORO1C, COX4I1, COX5A, COX5B, COX6A1, COX6B1, COX6C, COX7A2, COX7B, COX7C, COX8A, COXFA4, CP, CPD, CPE, CPN2, CPNE1, CPOX, CPPED1, CPSF4, CPT1A, CPVL, CREB3L2, CREG1, CRIM1, CRIP1, CRLF1, CRLS1, CSNK1A1, CSNK1D, CST3, CTNNA1, CTNNB1, CTSA, CTSB, CTSC, CTSD, CTSH, CTSL, CUTA, CX3CL1, CYB5A, CYB5R3, CYB5R5, CYBA, CYC1, CYCS, CYP27A1, CYP2W1, CYP51A1, DAD1, DAG1, DARS1, DBI, DBN1, DCXR, DDAH2, DDB1, DDIT4, DDOST, DDRGK1, DDX17, DGAT1, DGCR2, DHCR24, DHCR7, DHRS2, DHRS3, DHX30, DIAPH1, DKK1, DLK1, DNAH6, DNAJB11, DNASE1, DPM3, DPP4, DPYSL2, DSE, DSG2, DSP, DUSP6, DUSP9, DUT, DYNC1H1, EBP, EBPL, ECE1, ECH1, ECHS1, ECI1, EEF1D, EEF2, EFNA1, EFTUD2, EIF2A, EIF2AK1, EIF3B, EIF4G1, EIF4H, EIF5A, EIF6, ELMOD3, EMC1, EMC4, EMC7, EME2, EMG1, ENO1, ENPP1, ENTPD6, EPAS1, EPCAM, EPDR1, EPHB4, EPHX1, ERBB2, ERBB3, ERGIC3, ERMP1, ERO1A, ERP29, ERP44, ESRRA, ESYT1, ETFA, ETFB, EXOSC6, EXT2, F10, F11R, F5, FABP1, FADS1, FADS2, FAM131A, FAM171A2, FAM47E, FASN, FBL, FBLN1, FBXL6, FBXO2, FCGRT, FDFT1, FDPS, FGA, FGB, FGFR1, FGFR4, FGG, FGL1, FITM2, FKBP10, FKBP1A, FKBP8, FKBP9, FLNA, FLNB, FLVCR2, FN1, FN3K, FOXA2, FST, FUCA2, G3BP1, GAA, GADD45GIP1, GALNT2, GANAB, GAPDH, GCLM, GDE1, GDF15, GDF9, GDI2, GGCX, GGH, GGT1, GHDC, GHITM, GJB1, GLB1, GLDC, GLG1, GLMP, GLRX3, GLS, GLUD1, GLUL, GM2A, GNAS, GNB1, GOLIM4, GOLPH3, GPC3, GPC6, GPI, GPR107, GPRC5C, GPS2, GPT2, GPX3, GRINA, GRN, GSN, GSPT1, GTF3C1, H1-0, H1-2, H1-4, H2AC14, H2AC20, H2AC4, H2AC6, H2AC7, H2AC8, H2AX, H2BC11, H2BC13, H2BC17, H2BC21, H2BC3, H2BC4, H2BC5, H2BC7, H2BC8, H3-3B, H3C10, H3C2, H3C3, H3C4, H4C11, H4C2, H4C3, H4C4, H4C5, HACD2, HACD3, HACL2, HADHA, HADHB, HECTD1, HERPUD1, HEXA, HEXB, HINT1, HK2, HLA-A, HLA-B, HLA-C, HLA-E, HLA-F, HLA-G, HM13, HMGA1, HMGCR, HMGCS1, HNRNPA0, HNRNPAB, HNRNPD, HNRNPF, HNRNPK, HNRNPL, HNRNPM, HNRNPU, HP, HPN, HSBP1, HSD17B11, HSD17B12, HSP90AB1, HSP90B1, HSPA1A, HSPA1B, HSPA4, HSPA5, HSPA8, HSPA9, HSPB1, HSPBP1, HSPD1, HSPH1, HYOU1, IARS2, ICAM1, ID1, ID3, IDH1, IDH3B, IDH3G, IFFO1, IFI30, IGDCC3, IGF2BP1, IGF2R, IGFBP1, IGSF1, IGSF8, ILF2, IQGAP2, IRF2BP1, IRF2BP2, ITGAV, ITGB1, ITGB4, ITGB5, ITIH2, ITIH3, ITM2B, ITM2C, ITPRIPL2, IVD, JAG1, JPT1, KDELR1, KDELR2, KDM1A, KHDRBS1, KHK, KIAA2013, KIN, KISS1R, KLB, KLRG1, KRT18, KRT19, KRT8, LAMB1, LAMB2, LAMC1, LAMP1, LAMP2, LAP3, LAPTM4A, LAPTM4B, LASP1, LBR, LDHA, LDLR, LGALS1, LGALS3BP, LGMN, LGR4, LIME1, LIPA, LMAN1, LMAN2, LMAN2L, LMF2, LMNA, LONP1, LOX, LPCAT3, LRP1, LRP10, LRP11, LRPAP1, LRPPRC, LRRC59, LRRC61, LSM7, LSR, LY6E, LYZ, MACROH2A1, MAGED1, MAGED2, MAGT1, MAN1A1, MAN2A1, MANEAL, MANF, MAPK1, MAPK14, MARCHF6, MARCKS, MARCKSL1, MATN3, MBNL3, MCFD2, MCL1, MCM2, MCM3, MCM5, MDH1, MDH2, MDK, MESD, MFSD11, MGAT1, MGAT5, MGMT, MGST1, MGST2, MIDN, MIF, MIMS2, MINPP1, MKI67, MLEC, MMP15, MOGS, MPDU1, MPV17L, MPZL1, MPZL2, MRFAP1, MRNIP, MRPL12, MRPL18, MRPL19, MRPL28, MRPL34, MRPL52, MRPS18A, MRPS24, MRTO4, MT1E, MT2A, MTHFD1, MTSS1, MTTP, MXRA8, MYADM, MYBL2, MYC, MYDGF, MYH9, MYL6, MYORG, MZT2A, MZT2B, NAGLU, NANS, NCLN, NCOA4, NCSTN, NDFIP1, NDRG1, NDUFA11, NDUFA13, NDUFA7, NDUFAB1, NDUFB4, NDUFB6, NDUFB8, NDUFB9, NDUFC1, NDUFC2, NDUFS2, NDUFS5, NDUFS6, NECTIN2, NEDD9, NELFE, NEU1, NEU4, NEURL2, NFE2L1, NFS1, NHERF1, NID1, NIP7, NME1, NMT1, NOMO1, NOMO2, NOP9, NOTUM, NPC1, NPC2, NPRL3, NPTN, NQO1, NR0B2, NRM, NSUN6, NUCB1, NUP210, NUTF2, OAF, OAZ1, OBSL1, OCLN, ODAD3, OGFR, ORM1, ORM2, OS9, OSGEP, OST4, OXA1L, P3H1, P3H3, P4HA2, P4HB, PAN2, PARK7, PARP1, PBXIP1, PC, PCBP1, PCK2, PCMT1, PCNA, PCOLCE, PCSK1N, PCSK9, PCYOX1, PCYT2, PDHB, PDIA3, PDIA6, PEBP1, PEDS1-UBE2V1, PEG10, PERP, PFAS, PFKL, PFN1, PGBD4, PGC, PGD, PGK1, PGM1, PGRMC1, PGRMC2, PHB1, PHF1, PHGDH, PHLDA1, PHPT1, PICALM, PIP4P1, PKIB, PKM, PLAGL2, PLBD2, PLEC, PLIN2, PLIN3, PLK1, PLLP, PLOD1, PLOD2, PLOD3, PLPP3, PLTP, PLXNB2, PMPCA, PNCK, PNKP, PNRC1, POFUT1, POLR1C, POLR2A, POLR2E, POLR2L, PON2, POR, PPIB, PPIF, PPP2CB, PPP4C, PPT1, PRAP1, PRCP, PRDX1, PRDX2, PRDX3, PRDX4, PRDX5, PRDX6, PRKCSH, PRKDC, PRMT1, PRNP, PROC, PRPF6, PRPF8, PRXL2A, PSAP, PSMA7, PSMB1, PSMB2, PSMB3, PSMB4, PSMB5, PSMB6, PSMB9, PSMD14, PSMD3, PSMD7, PSMF1, PSPH, PTBP1, PTGES2, PTK7, PTOV1, PTPRF, PTTG1IP, PUF60, PVR, PYCR1, QARS1, QPRT, QSOX1, QSOX2, RAB1A, RAB21, RAB5IF, RABAC1, RACK1, RAD23A, RAD23B, RAD9A, RALY, RARRES2, RASA3, RBBP6, RBM10, RBM39, RBP4, RBP5, RCN2, RDH11, RDH5, REEP5, REEP6, RELN, RETREG3, RETSAT, RHOA, RHOB, RNASE4, RNASET2, RNF113A, RNF128, RNF149, RNF181, RNF187, RNH1, ROBO1, ROCK2, RPAIN, RPL10A, RPL11, RPL15, RPL28, RPL29, RPL35A, RPL39, RPL8, RPLP1, RPN1, RPN2, RPS10, RPS11, RPS13, RPS14, RPS15, RPS15A, RPS16, RPS19, RPS21, RPS29, RPS3, RPS5, RPS6, RPS9, RRBP1, RRM2, RTN3, RTN4, RUSF1, RXRB, S100P, SAP18, SARAF, SAXO1, SCAMP2, SCAMP4, SCAND1, SCARB1, SCCPDH, SCD, SDC1, SDC2, SDC4, SDF2L1, SDF4, SDHA, SEC11C, SEC13, SEC61A1, SEC61B, SEC61G, SEL1L, SELENOF, SELENOI, SELENOP, SEMA3B, SEMA4C, SEPHS2, SEPTIN9, SERINC3, SERPINA1, SERPINA11, SERPINA3, SERPINA5, SERPINA6, SERPINA7, SERPINC1, SERPIND1, SERPINE1, SERPINF1, SERPINF2, SERPINH1, SET, SEZ6L2, SF3B3, SF3B5, SFT2D1, SGCE, SH2B1, SHARPIN, SHLD2, SIAH2, SIGMAR1, SIL1, SIRT5, SIVA1, SKA3, SKP2, SLC11A2, SLC13A5, SLC16A1, SLC16A10, SLC16A3, SLC19A1, SLC19A2, SLC1A4, SLC1A5, SLC20A1, SLC25A1, SLC25A3, SLC27A2, SLC2A1, SLC2A3, SLC30A1, SLC30A5, SLC31A1, SLC35B2, SLC35F5, SLC38A10, SLC38A2, SLC38A3, SLC38A5, SLC39A14, SLC39A4, SLC39A7, SLC3A2, SLC44A4, SLC47A1, SLC4A2, SLC52A2, SLC7A1, SLC7A2, SLC7A5, SLCO4A1, SMARCA1, SMARCA5, SMARCC2, SMARCD2, SMIM26, SMLR1, SMOC1, SND1, SNORC, SNRNP200, SNRPB, SNRPC, SNRPD2, SNU13, SOAT2, SOD1, SOD2, SORL1, SORT1, SOX12, SOX9, SP5, SPATA1, SPNS1, SPP1, SPSB2, SPTAN1, SPTBN1, SPTSSA, SQLE, SQSTM1, SRPRB, SS18L1, SSR2, SSR3, SSR4, ST6GAL1, STARD7, STC2, STT3A, STT3B, SUGCT, SUN2, SUPT16H, SURF4, SYDE1, SYNCRIP, SYVN1, TALDO1, TAP2, TAPBP, TBC1D30, TBCCD1, TCAF1, TCFL5, TCTA, TCTN3, TECR, TF, TFEB, TFR2, TFRC, TGFB1, TGFBI, TGFBR2, TGFBR3, TGOLN2, THBS1, TIMM17B, TIMP1, TIMP2, TIMP3, TK1, TKFC, TKT, TLN1, TM2D2, TM4SF1, TM4SF5, TM7SF3, TM9SF1, TM9SF2, TM9SF3, TM9SF4, TMBIM1, TMBIM6, TMED1, TMED10, TMED3, TMED4, TMED7-TICAM2, TMED9, TMEM101, TMEM115, TMEM116, TMEM120A, TMEM127, TMEM14C, TMEM165, TMEM214, TMEM245, TMEM248, TMEM37, TMEM43, TMEM45B, TMEM63A, TMEM79, TMEM97, TMSB10, TMT1A, TMX1, TNFRSF10B, TNFRSF19, TNFRSF1A, TNFRSF21, TNS3, TOR3A, TOR4A, TPI1, TPP1, TRAM1, TRAP1, TRAPPC5, TRIM27, TRIM28, TRIR, TRPC4AP, TSEN34, TSPAN14, TSPAN3, TSPAN4, TSPAN6, TTR, TTYH3, TUBA1B, TUBA1C, TUBB, TUBB4B, TUFM, TXN, TXNDC15, TXNDC5, TXNIP, TYMS, UBA1, UBA52, UBAP2L, UBB, UBC, UGGT1, UQCR11, UQCRC1, UQCRC2, USP22, USP7, VARS1, VARS2, VASN, VASP, VAT1, VCL, VCP, VIL1, VKORC1, VPS25, VTN, VWA1, VWCE, WDR1, WDR83, WFS1, XBP1, XRCC5, XRCC6, XRRA1, YIF1A, YIPF3, YIPF4, YJEFN3, YWHAG, YWHAQ, ZBTB22, ZBTB4, ZCCHC3, ZIM2, ZNHIT1, ZNRF3
Column: 12885_2025_13874_MOESM3_ESM.xls-Target_gene_lists-Unnamed_3

Paper: PMC12012940 (part 2 of 2)
